Gene lists read by software from the paper's tables and supplementary files (Rummagene). Names were converted to human gene symbols, whatever the organism studied; row order is not kept.

Genes (11): HSPA1A TLR6 GBP4 GBP1 BOLA1 TLR10 CD74 CIITA GBP5 TLR4 TLR7
Column: ppat.1014498.s002.pdf-0-Gene

Paper: PMC13600614
